Source: Rummagene, which extracts columns of genes from supplementary tables. Genes are given as human symbols even where the study used another organism, and not in the table's order.

Genes (53): ACER3, ANKUB1, ARC, BAG1, BNIP2, CAGE1, CCNYL1, CD96, CDK6, CEP85L, CPEB4, CSRNP1, DDX52, DRC11L, FAR1, FNDC7, GIPC2, GJA8, GK3, HERC3, HNF4A, ICAM4, IFNAR1, IL17C, IRAK2, KIF1B, KLF6, KLHL38, KPNA1, LHFPL4, LIF, OTOF, PIK3C2A, PKD2L1, PLK3, PPP1R3G, RALA, RGPD4, RHOJ, SDC4, SLC6A7, TARDBP, TMEM145, TMEM41B, TNFSF9, TNIP3, TRAF6, UFSP2, USP2, YPEL2, ZC3H12A, ZNF208, ZNF805
Column: IJC-151-240-s001.xlsx-Table_S3-Unnamed_6; IJC-151-240-s001.xlsx-Table_S4-Unnamed_9
Caption: the original patient's ascites and compared to the profile of early and late‐passage cells (**Table S1**)  Appendix S2: Supplementary Tables  Click here for additional data file

Genes (1145): AADAT, AAGAB, AARS1, ABCA1, ABCA6, ABCA8, ABCA9, ABCC3, ABCC9, ABHD15, ABHD2, ABHD5, ABHD6, ABI3BP, ABL2, ABLIM3, ACAT1, ACBD3, ACO1, ACOT2, ACOX2, ACSM5, ACTA2, ACTN1, ACVR1, ADAM12, ADAM23, ADAMTS2, ADARB1, ADCY8, ADGRF4, ADH1B, AEN, AGPS, AGTR1, AHNAK, AK1, AKAP10, AKR1B10, AKR1B15, AKR1C1, AKR1C3, ALDH1A2, ALDH1A3, ALDH1L1, ALDH1L2, ALDH3B1, ALDH9A1, ALG2, AMPH, ANGEL1, ANGPTL1, ANGPTL2, ANK2, ANKFY1, ANKH, ANO10, ANO6, ANPEP, ANTXR1, ANTXR2, ANXA4, ANXA5, AP1G1, AP2B1, AP3M2, AP5M1, APBB2, APCDD1L, APH1B, APLP2, AQR, AR, ARCN1, AREG, ARHGAP18, ARHGAP20, ARHGAP22, ARHGAP24, ARHGAP5, ARL10, ARL2BP, ARL4A, ARL8B, ARMC9, ARMCX4, ARSB, ARSJ, ASCL1, ASIC1, ASPA, ASPN, ATMIN, ATP10D, ATP6AP1, ATP6V0A1, ATP6V0D1, ATP6V1B2, ATP6V1G2, ATP8B2, ATP8B4, ATXN1, AZI2, B3GNT9, BAAT, BAHCC1, BBX, BCAR3, BCHE, BCL2L13, BCORL1, BDKRB1, BGN, BICC1, BLMH, BLOC1S6, BMAL1, BMERB1, BMP2, BMP2K, BMP4, BRINP1, BRINP2, BTBD7, BTNL3, C11orf68, C14orf132, C1QTNF1, C1R, C1S, C1orf216, C3orf52, C6orf141, C8orf88, CA12, CACNA2D1, CACNB2, CADM3, CALCA, CALD1, CALHM2, CAMK1G, CAMK2D, CAPN6, CASP12, CAST, CAV1, CBLN4, CBR3, CCDC180, CCDC80, CCIN, CCL7, CCN4, CCND2, CCNI, CCPG1, CD248, CD44, CD59, CD81, CD82, CD99L2, CDADC1, CDCP1, CDH11, CDH13, CDKN1A, CDKN2B, CEP170, CES1, CHAC1, CHD9, CHI3L1, CHN1, CHP1, CHPT1, CHRNA9, CHST14, CHSY3, CIDEC, CLCA2, CLDN11, CLDN8, CLIC4, CLIP4, CLMB, CLMP, CLN6, CLTCL1, CMBL, CMKLR2, CNBD1, CNGB3, CNOT1, CNRIP1, CNTFR, CNTLN, CNTN1, CNTNAP1, COL12A1, COL13A1, COL1A1, COL1A2, COL3A1, COL4A6, COL5A1, COL6A1, COL6A2, COL6A3, COPS6, CORO1C, CORO2B, CPE, CPEB1, CPNE8, CPQ, CPSF2, CREB3L1, CREB3L2, CREBL2, CRISPLD2, CRK, CRMP1, CRTAP, CRTC3, CRYAB, CSDC2, CSMD2, CSMD3, CSPG4, CST2, CST3, CTDNEP1, CTDSPL, CTHRC1, CTNS, CTSA, CTSB, CTSD, CXCL12, CYB561A3, CYBRD1, CYFIP1, CYGB, CYP1B1, CYP2C18, CYP39A1, CYP3A7, CYP51A1, CYP7A1, CYP7B1, CYS1, DAB1, DAB2, DACT1, DAPK1, DARS2, DCBLD2, DCHS1, DCLK1, DCN, DCXR, DDB2, DDIT4L, DDR2, DENND2A, DES, DGKB, DGKI, DIPK1A, DIRAS1, DISP1, DKK1, DKK3, DLC1, DLG4, DNAAF9, DNAJB4, DOCK1, DOCK11, DPAGT1, DPP4, DPP7, DPY19L2, DPY19L3, DPYD, DPYSL2, DRC11, DSC3, DSE, DSG4, DSPP, DST, DUSP12, DUSP4, DYNC1H1, DYRK3, DZIP1L, ECE1, ECM2, ECPAS, EDA2R, EDEM1, EDEM3, EDNRA, EEF2, EEF2KMT, EFNB3, EGFR, EHD2, EIF3F, EIF3L, EIF4B, EIF4EBP2, ELAPOR2, ELK4, ELOVL4, ELOVL5, ELOVL6, ELP4, EMB, EMD, EMILIN1, EMILIN2, EMP3, ENDOD1, ENOPH1, ENOX1, ENPP2, ENTHD1, EPAS1, EPHX1, EPHX2, EPS8, EPYC, ERLIN1, ERLIN2, ERMAP, ERP29, ERP44, ERVH48-1, ETV1, EXTL3, EYS, FAH, FAM110B, FAM120A, FAM13C, FAM180A, FAM241A, FAP, FAT3, FBLL1, FBLN1, FBLN5, FBN1, FBXO22, FBXO32, FBXO7, FBXW2, FER, FERMT1, FERMT2, FEZ1, FGF14, FGF2, FGF7, FGFR1, FIBIN, FKBP10, FKBP1A, FKBP5, FKBPL, FLNA, FLNC, FLRT2, FMOD, FN1, FNDC1, FNDC3B, FNDC4, FOCAD, FOSL1, FOXF1, FRMD4A, FRMD6, FRMD7, FTH1, FTO, FXYD5, FYN, FZD1, G0S2, GAA, GAB3, GABRB3, GALNT1, GALNT2, GALNT5, GANAB, GAP43, GAREM1, GAS7, GASK1B, GATA6, GBA1, GCSH, GDF15, GDF5, GDF6, GEM, GFPT2, GGPS1, GHR, GJA1, GJB2, GJD2, GLG1, GLIPR1, GLT8D2, GNG2, GNS, GOSR1, GOT2, GPATCH2L, GPC3, GPR153, GPR176, GPR85, GPRIN1, GREM1, GREM2, GRIA3, GRID1, GRN, GSN, GSPT2, GTSF1, GUCA1A, GXYLT2, GYPC, GYS2, HAND2, HAP1, HEATR5A, HEATR6, HEBP1, HECTD1, HEPH, HEPN1, HERC4, HEXA, HEXB, HEY1, HGF, HGSNAT, HHAT, HIF1A, HIGD1C, HIPK2, HLX, HMCN1, HMOX1, HNMT, HOXA7, HOXA9, HOXC6, HOXD10, HS3ST3A1, HS3ST3B1, HSD11B1, HSD17B4, HSPA4, HSPB2, HSPBP1, HTR2A, HTR2B, HTR7, HTRA1, HUWE1, HYCC1, IARS1, IDH3A, IGF2R, IGFBP4, IGFBP5, IGFBP6, IGFBP7, IGSF9B, IL1R1, IL33, IL6ST, IMPDH2, INSYN2A, INSYN2B, IRX3, ISCU, ISLR, ITFG1, ITGA11, ITGA2, ITGA5, ITGB3, ITGB5, ITPRIPL2, JADE1, JAK1, JAKMIP3, JAM3, JCAD, KATNAL1, KCNAB1, KCNC4, KCND3, KCNE4, KCNG2, KCNIP3, KCNJ12, KCNJ15, KCNJ6, KCNK2, KCNMA1, KCNN2, KCTD15, KCTD8, KDSR, KERA, KIAA1549L, KIF26B, KLF13, KLF8, KLHL21, KLHL4, KRT3, KRT6A, LACC1, LALBA, LAMA1, LAMA2, LAMA4, LAMB1, LAMB4, LAMC1, LAMP1, LDB2, LDLRAD3, LGALS1, LGALS2, LHFPL2, LIN7A, LINS1, LIPG, LIX1L, LOX, LOXL1, LOXL4, LPA, LPAR1, LPAR4, LPGAT1, LPIN1, LRFN5, LRP1, LRP11, LRRC14B, LRRC15, LRRC2, LRRC8A, LRRN2, LRRN4, LSAMP, LTBP1, LTBP2, LUM, LYNX1, LYPD5, M6PR, MAB21L1, MAB21L2, MAF, MAGI2, MAN1A1, MAN2A1, MANBA, MAOA, MAP1A, MAP2K4, MAP3K20, MAP3K7CL, MAP4K4, MAPK1, MAPK4, MAPK7, MAPRE2, MAX, MBP, MCC, MDFIC, MDGA1, ME1, MEDAG, MEF2B, MEGF10, MEIS2, MEOX2, MESD, MEX3B, MFAP4, MGP, MGST1, MIA, MIA2, MICAL2, MID2, MIMS2, MLH1, MLIP, MME, MMP1, MMP14, MMP16, MMP17, MMP19, MMP2, MMP21, MMP23B, MN1, MOCOS, MORC4, MPHOSPH6, MR1, MRAP, MRAS, MRC2, MRGPRF, MSC, MSRB3, MSX1, MTCL1, MTCL3, MTHFD1, MTMR10, MUC21, MUC7, MXRA8, MYADML2, MYO5A, NAB2, NAGLU, NALF1, NANP, NAP1L5, NAT2, NAV3, NCR3LG1, NDN, NECTIN1, NEK6, NEK9, NF1, NFATC3, NFIC, NHEJ1, NHS, NID1, NID2, NIPAL2, NKAIN3, NKX3-2, NLRP10, NMB, NNMT, NOMO1, NOMO2, NOMO3, NPC1, NPC2, NPTXR, NR2F1, NRK, NRP1, NT5E, NTM, NTRK3, NUDT10, NUDT11, NUDT5, NUMB, NUP188, OAF, OGN, OLFML1, OLFML3, OR2AG2, OR51B5, OR52H1, OR6A2, OR7A5, OSBPL1A, OSBPL6, OSGIN1, OSMR, OSR1, OSTM1, OXCT1, PAEP, PAFAH1B1, PAK3, PAM, PAPLN, PAPPA, PAPPA2, PAPSS2, PARP4, PARVA, PBX3, PC, PCBP3, PCDHA13, PCDHA2, PCDHAC1, PCDHAC2, PCDHGC3, PCNX1, PCNX4, PCOLCE, PCSK1, PCYOX1, PDCD1LG2, PDE10A, PDE1A, PDE1C, PDE5A, PDGFD, PDGFRA, PDGFRB, PDIA3, PDLIM4, PDLIM5, PDPN, PDZRN3, PEG3, PERM1, PHAF1, PHF13, PHGDH, PI4K2A, PI4KA, PIEZO2, PIGK, PIGT, PIK3R1, PIP, PITPNA, PKD2, PKDCC, PKIA, PLA2R1, PLAT, PLBD2, PLCD1, PLD1, PLEKHF1, PLIN2, PLN, PLPP1, PLPP4, PLPP5, PLPPR1, PLPPR5, PLS3, PLXDC2, PLXNA4, PMP22, PNMA2, PNPO, PODN, POGLUT3, PPARG, PPIB, PPP1R11, PPP2R2C, PPP2R5E, PPP3CA, PRDM5, PRDM8, PRICKLE2, PRKACB, PRKAR1A, PRKG1, PRNP, PROCR, PROKR1, PROS1, PRPF8, PRPSAP1, PRR16, PRRG3, PRRX1, PRSS35, PRSS37, PSAT1, PSD3, PSMD11, PSORS1C2, PTCHD4, PTGDR, PTGDS, PTGFR, PTGIS, PTH1R, PTPN13, PTPRD, PTPRE, PTPRG, PTPRM, PTPRN, PTPRN2, PTPRQ, PTPRS, PTX3, PWWP3B, PXK, PYCARD, PYGO1, QSOX1, RAB27A, RAB27B, RAB29, RAB31, RAB3GAP1, RAB3GAP2, RAB7A, RAB9B, RAD23B, RAET1L, RAMP1, RAMP2, RANBP2, RAPH1, RASA3, RASD2, RASSF8, RCBTB1, RCBTB2, RCN1, RDH11, RECK, REPS2, RGS17, RGS4, RIC1, RNF111, RNF128, ROBO3, ROCK1, ROR1, ROR2, RPL28, RPN2, RPS28, RPTN, RSPO1, RSU1, RTL5, RTL6, RUNX1, RUNX1T1, RUNX2, RXRA, S1PR3, SALL1, SAMD3, SAMD5, SATB2, SCFD1, SCG2, SCHIP1, SCN2A, SCN4B, SCP2, SEC24D, SEC61A1, SEL1L, SELENON, SEMA3C, SEMA5A, SEMA6D, SERPINE1, SERPINE2, SERPINF1, SERPINI1, SERTM2, SETX, SEZ6L2, SF3A1, SF3B3, SFXN3, SGCB, SGCD, SH3BGRL3, SH3PXD2B, SHISAL1, SIAE, SIRPA, SLC16A1, SLC16A2, SLC16A4, SLC16A7, SLC1A4, SLC1A5, SLC20A1, SLC22A23, SLC22A3, SLC22A4, SLC25A20, SLC25A43, SLC25A48, SLC25A6, SLC2A13, SLC30A8, SLC31A2, SLC35F6, SLC35G2, SLC35G6, SLC36A1, SLC36A4, SLC37A2, SLC38A6, SLC39A14, SLC41A1, SLC43A3, SLC6A15, SLC6A17, SLC7A1, SLC7A11, SLC7A8, SLC9A9, SLC9B2, SLIT2, SLIT3, SLITRK4, SLITRK5, SMARCA2, SMCR8, SMOC1, SNAI2, SNAP29, SNCAIP, SNED1, SNTB2, SNTG1, SNX1, SNX12, SNX30, SNX33, SNX9, SOAT1, SPARC, SPART, SPESP1, SPINK1, SPINK13, SPOCD1, SPOCK1, SPON2, SPPL2A, SPRED1, SPTLC1, SPTLC2, SQLE, SRMS, SRPX, SRPX2, SRRM3, SS18, SSC5D, SSH1, ST3GAL4, STEAP2, STEAP3, STIM1, STMN2, STON1, STT3A, STT3B, STXBP1, SUCNR1, SUGT1, SULF2, SVEP1, SYNE1, SYNJ2, SYNPO2, SYT4, SYT9, TAAR1, TACC1, TAFA3, TAGLN3, TANC2, TANGO6, TARS1, TAS2R9, TBC1D4, TBX15, TBX2, TBX3, TCEAL2, TCEAL6, TCEAL7, TCF12, TCF4, TCHHL1, TCN2, TCTA, TCTN1, TDRD12, TENM3, TFPI, TGFB1, TGFB1I1, TGFB3, TGFBI, THAP1, THBS2, THY1, TIGAR, TIMP1, TIMP2, TIMP3, TIPE3, TIRAP, TLN2, TMED10, TMEM132B, TMEM132D, TMEM158, TMEM181, TMEM200A, TMEM200B, TMEM215, TMEM220, TMEM230, TMEM26, TMEM268, TMEM35A, TMEM43, TMOD2, TMOD3, TMPPE, TMPRSS11E, TMT1A, TMTC1, TMX3, TMX4, TNFAIP6, TNFRSF19, TNFRSF21, TNFRSF6B, TNFSF4, TNR, TNXB, TPP1, TRAF3IP2, TRAF5, TRAM2, TRANK1, TRIM13, TRIM35, TRPA1, TRPS1, TSBP1, TSHZ3, TSPAN32, TSPAN5, TSSK1B, TTL, TTPAL, TULP4, TUT7, TWIST1, TWIST2, TYW3, UBE4A, UBQLN3, UBR1, UGDH, UGGT1, UNC13B, UNC5C, UNC5D, USP13, USP53, UST, UTP25, VASH1, VAT1, VAT1L, VCAM1, VCAN, VCL, VDR, VGLL3, VIM, VIT, VPS35L, VPS37A, VSTM2B, VSX1, WASF3, WASHC5, WDFY1, WDFY3, WDR41, WDR44, WIPF1, WIPI1, WNT5A, XPOT, YWHAB, ZBTB16, ZBTB43, ZBTB7C, ZC2HC1B, ZC3H12C, ZCCHC24, ZDHHC3, ZEB1, ZEB2, ZFYVE1, ZMAT3, ZNF106, ZNF177, ZNF189, ZNF233, ZNF385D, ZNF398, ZNF516, ZNF615, ZNF671, ZNF697, ZNF727, ZNRF3
Column: IJC-151-240-s001.xlsx-Table_S3-Unnamed_11
Caption: the original patient's ascites and compared to the profile of early and late‐passage cells (**Table S1**)  Appendix S2: Supplementary Tables  Click here for additional data file

Genes (397): A3GALT2, AASDH, ABRAXAS1, ACKR4, ACOT12, ADRA1D, AHSG, AKAP14, AKR1D1, AMER2, AMPH, ANKMY2, AP3M2, AP4S1, ARHGAP32, ARHGAP5, ARMC10, ASCL1, ASPN, ASTN2, ASXL2, ATP6V0D2, B3GALT2, BCAN, BGLAP, BHLHE22, BKGD, BRD10, BTNL3, C10orf71, C11orf87, C16orf89, C1QTNF4, C1QTNF7, C1QTNF9, C3orf80, C7, C8orf44-SGK3, C8orf89, CA1, CADPS, CALHM3, CAPNS2, CASP12, CBLB, CBLN4, CBR4, CCDC102B, CCDC169, CCDC178, CCDC180, CCDC62, CCDC97, CCL17, CDH8, CDO1, CEACAM5, CEP162, CFAP92, CFAP97, CHRND, CIDEC, CILK1, CLASP1, CLDN2, CLOCK, CLTC, CMYA5, CNBD1, CNGB3, COL6A6, COLQ, COX6B2, CPLANE1, CSMD1, CSPG4, CTAGE1, CTAGE8, CUL5, CXCR1, CYP2C18, CYP2R1, CYP3A7, CYP7A1, DACT3, DCAF12L2, DCLK1, DDHD1, DDX25, DENND2B, DIP2B, DNAH10, DPY19L3, DQX1, DRD1, DRD4, DSG4, DSPP, DTWD1, DUSP6, ECD, EFCAB6, EFNA2, EFNB3, EHBP1, ELAPOR2, EN1, ENTHD1, ENTPD8, EPYC, ERCC6L2, EZH1, F2, F2RL3, FADS6, FAM120C, FAM133A, FAM227B, FAM3D, FBLN1, FCRLA, FER1L6, FLRT1, FOXB1, FOXD4, FOXO3B, FRMD4A, FRMD7, FSD2, FTCD, GABRB1, GABRR1, GAD2, GALNT8, GAP43, GBX2, GDNF, GHDC, GJD2, GNRH2, GOLGA6C, GPATCH8, GRM1, GRM8, GTF2H2C, GUCA1A, GYS2, HEATR5B, HEPN1, HIGD1C, HMCN1, HOXD1, HOXD10, HS3ST2, HSD17B7, HSDL2, HYAL4, ICA1L, ICE2, IFT80, IGFBP2, IL19, IMPG2, INHBC, INPP5B, INSM1, IRX4, IRX6, KANK3, KCNA2, KCNG2, KHDC1L, KHDRBS3, KICS2, KIF26A, KIF3A, KLF13, KMT5B, KRT3, KRT74, LALBA, LCT, LMX1B, LPA, LRRC14B, LRRC37A2, LRRC63, LYLDT1, LYPLAL1, LZIC, MAB21L1, MAN2A1, MCEE, MDGA1, MEF2B, MEOX2, MIA, MIA2, MICU3, MLIP, MMP21, MMP23B, MMP28, MORN5, MSS51, MSTN, MTAP, MUC7, MYADML2, MYBPH, MYOF, MYOZ2, NAT2, NDNF, NETO1, NFATC3, NHEJ1, NKX3-2, NMBR, NOX5, NPRL3, NR1H4, NXNL1, NXPE2, NXPH3, OR1B1, OR2AE1, OR2AG2, OR51B5, OR6A2, OR7C1, OR9A4, OTOA, OVCH1, PALM2AKAP2, PAPLN, PAX1, PBX3, PCDHA8, PCDHGA4, PCDHGA8, PCDHGA9, PCDHGB6, PCDHGB7, PCDHGC4, PCDHGC5, PCM1, PCP4L1, PDCD2, PEAK3, PEBP4, PHF7, PIBF1, PIWIL1, PKNOX2, PLEKHA6, PLN, PLPPR1, PNCK, PNLIPRP3, PNMA6A, POTEC, POU2AF3, PPEF1, PPP1R3E, PPP3CA, PRDM5, PRH1, PRKAB2, PROKR1, PRPF19, PRR32, PRRG3, PRSS33, PRSS37, PSORS1C2, PTGES3L, PTK6, PURA, PUS10, PYGO1, R3HDM1, RAB40AL, RAD50, RAET1L, RAG1, RANBP3L, RBPMS2, RFTN2, RFX1, RIC8B, RIMBP3, RLIG1, RPL10L, RPS6KC1, RTN4RL2, SBSN, SCAF8, SCART1, SCHIP1, SCN1A, SCN2B, SCN3B, SCN4B, SERPINC1, SERPINI2, SGCD, SLC12A5, SLC14A1, SLC18A3, SLC25A6, SLC26A8, SLC35A1, SLC35G6, SLC38A6, SLC45A2, SLC5A8, SLITRK1, SNCAIP, SNED1, SNTG1, SPATA4, SPIN3, SPINK1, SPINK13, SRCAP, SRRM5, ST7L, ST8SIA3, STXBP4, SUPT20HL2, SYPL2, SYT6, TAAR1, TAGLN3, TASOR, TBC1D5, TBCK, TCEAL6, TCHHL1, TCN1, TECTA, TERB1, TFCP2, THAP6, TMEFF1, TMEM132E, TMEM229A, TNFRSF6B, TNFSF11, TNKS, TNN, TNR, TNRC6B, TPTE, TRAK2, TRAPPC8, TRIM43B, TRIM63, TRIM66, TRPS1, TSBP1, TSSK1B, TSSK6, TWIST1, UBE2G1, UBQLN3, UBR4, UNC13A, USP50, VSTM2B, VSX1, WDFY3, WDR35, WDR7, WEE2, WNK1, WWOX, XKR3, XRRA1, ZBTB8A, ZC2HC1B, ZKSCAN1, ZNF177, ZNF19, ZNF235, ZNF236, ZNF333, ZNF417, ZNF559-ZNF177, ZNF573, ZNF597, ZNF703, ZNF716, ZNF780B, ZNF827, ZNF846
Column: IJC-151-240-s001.xlsx-Table_S4-Table_S4_List_of_the_top_10_overlapping_C2-CGP_signatures_with_protein-coding_genes_in_QT-A_-B_and_-C
Caption: the original patient's ascites and compared to the profile of early and late‐passage cells (**Table S1**)  Appendix S2: Supplementary Tables  Click here for additional data file

Genes (1140): AADAT, AAGAB, AARS1, ABCA1, ABCA6, ABCA8, ABCA9, ABCC3, ABCC9, ABHD15, ABHD2, ABHD5, ABHD6, ABI3BP, ABL2, ABLIM3, ACAT1, ACBD3, ACO1, ACOT2, ACOX2, ACSM5, ACTA2, ACTN1, ACVR1, ADAM12, ADAM23, ADAMTS2, ADARB1, ADCY8, ADGRF4, ADH1B, AEN, AGPS, AGTR1, AHNAK, AK1, AKAP10, AKR1B10, AKR1B15, AKR1C1, AKR1C3, ALDH1A2, ALDH1A3, ALDH1L1, ALDH1L2, ALDH3B1, ALDH9A1, ALG2, AMPH, ANGEL1, ANGPTL1, ANGPTL2, ANK2, ANKFY1, ANKH, ANO10, ANO6, ANPEP, ANTXR1, ANTXR2, ANXA4, ANXA5, AP1G1, AP2B1, AP3M2, AP5M1, APBB2, APCDD1L, APH1B, APLP2, AQR, AR, ARCN1, AREG, ARHGAP18, ARHGAP20, ARHGAP22, ARHGAP24, ARHGAP5, ARL10, ARL2BP, ARL4A, ARL8B, ARMC9, ARMCX4, ARSB, ARSJ, ASCL1, ASIC1, ASPA, ASPN, ATMIN, ATP10D, ATP6AP1, ATP6V0A1, ATP6V0D1, ATP6V1B2, ATP6V1G2, ATP8B2, ATP8B4, ATXN1, AZI2, B3GNT9, BAAT, BAHCC1, BBX, BCAR3, BCHE, BCL2L13, BCORL1, BDKRB1, BGN, BICC1, BLMH, BLOC1S6, BMAL1, BMERB1, BMP2, BMP2K, BMP4, BRINP1, BRINP2, BTBD7, BTNL3, C11orf68, C14orf132, C1QTNF1, C1R, C1S, C1orf216, C3orf52, C6orf141, C8orf88, CA12, CACNA2D1, CACNB2, CADM3, CALCA, CALD1, CALHM2, CAMK1G, CAMK2D, CAPN6, CASP12, CAST, CAV1, CBLN4, CBR3, CCDC180, CCIN, CCL7, CCN4, CCND2, CCNI, CCPG1, CD248, CD44, CD59, CD81, CD82, CD99L2, CDADC1, CDCP1, CDH11, CDH13, CDKN1A, CDKN2B, CEP170, CES1, CHAC1, CHD9, CHI3L1, CHN1, CHP1, CHPT1, CHRNA9, CHST14, CHSY3, CIDEC, CLCA2, CLDN11, CLDN8, CLIC4, CLIP4, CLMB, CLMP, CLN6, CLTCL1, CMBL, CMKLR2, CNBD1, CNGB3, CNOT1, CNRIP1, CNTFR, CNTLN, CNTN1, CNTNAP1, COL12A1, COL13A1, COL1A1, COL1A2, COL3A1, COL4A6, COL5A1, COL6A1, COL6A2, COL6A3, COPS6, CORO1C, CORO2B, CPE, CPEB1, CPNE8, CPQ, CPSF2, CREB3L1, CREB3L2, CREBL2, CRISPLD2, CRK, CRMP1, CRTAP, CRTC3, CRYAB, CSDC2, CSMD2, CSMD3, CSPG4, CST2, CST3, CTDNEP1, CTDSPL, CTHRC1, CTNS, CTSA, CTSB, CTSD, CXCL12, CYB561A3, CYBRD1, CYFIP1, CYGB, CYP1B1, CYP2C18, CYP39A1, CYP3A7, CYP51A1, CYP7A1, CYP7B1, CYS1, DAB1, DAB2, DACT1, DAPK1, DARS2, DCBLD2, DCHS1, DCLK1, DCN, DCXR, DDB2, DDIT4L, DDR2, DENND2A, DES, DGKB, DGKI, DIPK1A, DISP1, DKK1, DKK3, DLC1, DLG4, DNAAF9, DNAJB4, DOCK1, DOCK11, DPAGT1, DPP4, DPP7, DPY19L2, DPY19L3, DPYD, DPYSL2, DRC11, DSC3, DSE, DSG4, DSPP, DST, DUSP12, DUSP4, DYNC1H1, DYRK3, DZIP1L, ECE1, ECM2, ECPAS, EDA2R, EDEM1, EDEM3, EDNRA, EEF2, EEF2KMT, EFNB3, EGFR, EHD2, EIF3F, EIF3L, EIF4B, EIF4EBP2, ELAPOR2, ELK4, ELOVL4, ELOVL5, ELOVL6, ELP4, EMB, EMD, EMILIN1, EMILIN2, EMP3, ENDOD1, ENOPH1, ENOX1, ENPP2, ENTHD1, EPHX1, EPHX2, EPS8, EPYC, ERLIN1, ERLIN2, ERMAP, ERP29, ERP44, ERVH48-1, ETV1, EXTL3, EYS, FAH, FAM110B, FAM120A, FAM13C, FAM180A, FAM241A, FAP, FAT3, FBLL1, FBLN1, FBLN5, FBN1, FBXO22, FBXO32, FBXO7, FBXW2, FER, FERMT1, FERMT2, FEZ1, FGF14, FGF2, FGF7, FGFR1, FIBIN, FKBP10, FKBP1A, FKBP5, FKBPL, FLNA, FLNC, FLRT2, FMOD, FN1, FNDC1, FNDC3B, FNDC4, FOCAD, FOSL1, FOXF1, FRMD4A, FRMD6, FRMD7, FTH1, FTO, FXYD5, FYN, FZD1, G0S2, GAA, GAB3, GABRB3, GALNT1, GALNT2, GALNT5, GANAB, GAP43, GAREM1, GAS7, GASK1B, GATA6, GBA1, GCSH, GDF15, GDF5, GDF6, GEM, GFPT2, GGPS1, GHR, GJA1, GJB2, GJD2, GLG1, GLIPR1, GLT8D2, GNG2, GNS, GOSR1, GOT2, GPATCH2L, GPC3, GPR153, GPR176, GPR85, GPRIN1, GREM1, GREM2, GRIA3, GRID1, GRN, GSN, GSPT2, GTSF1, GUCA1A, GXYLT2, GYPC, GYS2, HAND2, HAP1, HEATR5A, HEATR6, HEBP1, HECTD1, HEPH, HEPN1, HERC4, HEXA, HEXB, HEY1, HGF, HGSNAT, HHAT, HIF1A, HIGD1C, HIPK2, HLX, HMCN1, HMOX1, HNMT, HOXA7, HOXA9, HOXC6, HOXD10, HS3ST3A1, HS3ST3B1, HSD11B1, HSD17B4, HSPA4, HSPB2, HSPBP1, HTR2A, HTR2B, HTR7, HTRA1, HUWE1, HYCC1, IARS1, IDH3A, IGF2R, IGFBP4, IGFBP5, IGFBP6, IGFBP7, IGSF9B, IL1R1, IL33, IL6ST, IMPDH2, INSYN2A, INSYN2B, IRX3, ISCU, ISLR, ITFG1, ITGA11, ITGA2, ITGA5, ITGB3, ITGB5, ITPRIPL2, JADE1, JAK1, JAKMIP3, JAM3, JCAD, KATNAL1, KCNAB1, KCNC4, KCND3, KCNE4, KCNG2, KCNIP3, KCNJ12, KCNJ15, KCNJ6, KCNK2, KCNMA1, KCNN2, KCTD15, KCTD8, KDSR, KERA, KIAA1549L, KIF26B, KLF13, KLF8, KLHL21, KLHL4, KRT3, KRT6A, LACC1, LALBA, LAMA1, LAMA2, LAMA4, LAMB1, LAMB4, LAMC1, LAMP1, LDB2, LDLRAD3, LGALS1, LGALS2, LHFPL2, LINS1, LIPG, LIX1L, LOX, LOXL1, LOXL4, LPA, LPAR1, LPAR4, LPGAT1, LPIN1, LRFN5, LRP1, LRP11, LRRC14B, LRRC15, LRRC2, LRRC8A, LRRN2, LRRN4, LSAMP, LTBP1, LTBP2, LUM, LYNX1, LYPD5, M6PR, MAB21L1, MAB21L2, MAF, MAGI2, MAN1A1, MAN2A1, MANBA, MAOA, MAP1A, MAP2K4, MAP3K20, MAP3K7CL, MAP4K4, MAPK1, MAPK4, MAPK7, MAPRE2, MAX, MBP, MCC, MDFIC, MDGA1, ME1, MEDAG, MEF2B, MEGF10, MEIS2, MEOX2, MESD, MEX3B, MFAP4, MGP, MGST1, MIA, MIA2, MICAL2, MID2, MIMS2, MLH1, MLIP, MME, MMP1, MMP14, MMP16, MMP17, MMP19, MMP2, MMP21, MMP23B, MN1, MOCOS, MORC4, MPHOSPH6, MR1, MRAP, MRAS, MRC2, MRGPRF, MSC, MSRB3, MSX1, MTCL1, MTCL3, MTHFD1, MTMR10, MUC21, MUC7, MXRA8, MYADML2, MYO5A, NAB2, NAGLU, NALF1, NANP, NAP1L5, NAT2, NAV3, NCR3LG1, NDN, NECTIN1, NEK6, NEK9, NF1, NFATC3, NFIC, NHEJ1, NHS, NID1, NID2, NIPAL2, NKAIN3, NKX3-2, NLRP10, NMB, NNMT, NOMO1, NOMO2, NOMO3, NPC1, NPC2, NPTXR, NR2F1, NRK, NRP1, NT5E, NTM, NTRK3, NUDT10, NUDT11, NUDT5, NUMB, NUP188, OAF, OGN, OLFML1, OLFML3, OR2AG2, OR51B5, OR52H1, OR6A2, OR7A5, OSBPL1A, OSBPL6, OSGIN1, OSMR, OSR1, OSTM1, OXCT1, PAEP, PAFAH1B1, PAK3, PAM, PAPLN, PAPPA, PAPPA2, PAPSS2, PARP4, PARVA, PBX3, PC, PCBP3, PCDHA13, PCDHA2, PCDHAC1, PCDHAC2, PCDHGC3, PCNX1, PCNX4, PCOLCE, PCSK1, PCYOX1, PDCD1LG2, PDE10A, PDE1A, PDE1C, PDE5A, PDGFD, PDGFRA, PDGFRB, PDIA3, PDLIM4, PDLIM5, PDPN, PDZRN3, PEG3, PERM1, PHAF1, PHF13, PHGDH, PI4K2A, PI4KA, PIEZO2, PIGK, PIGT, PIK3R1, PIP, PITPNA, PKD2, PKDCC, PKIA, PLA2R1, PLAT, PLBD2, PLCD1, PLD1, PLEKHF1, PLIN2, PLN, PLPP1, PLPP4, PLPP5, PLPPR1, PLPPR5, PLS3, PLXDC2, PLXNA4, PMP22, PNMA2, PNPO, PODN, POGLUT3, PPARG, PPIB, PPP1R11, PPP2R2C, PPP2R5E, PPP3CA, PRDM5, PRDM8, PRICKLE2, PRKACB, PRKAR1A, PRKG1, PRNP, PROCR, PROKR1, PROS1, PRPF8, PRPSAP1, PRR16, PRRG3, PRRX1, PRSS35, PRSS37, PSAT1, PSD3, PSMD11, PSORS1C2, PTCHD4, PTGDR, PTGDS, PTGFR, PTGIS, PTH1R, PTPN13, PTPRD, PTPRE, PTPRG, PTPRM, PTPRN, PTPRN2, PTPRQ, PTPRS, PTX3, PWWP3B, PXK, PYCARD, PYGO1, QSOX1, RAB27A, RAB27B, RAB29, RAB31, RAB3GAP1, RAB3GAP2, RAB7A, RAB9B, RAD23B, RAET1L, RAMP1, RAMP2, RANBP2, RAPH1, RASA3, RASD2, RASSF8, RCBTB1, RCBTB2, RCN1, RDH11, RECK, REPS2, RGS17, RGS4, RIC1, RNF111, RNF128, ROBO3, ROCK1, ROR1, ROR2, RPL28, RPN2, RPS28, RPTN, RSPO1, RSU1, RTL5, RTL6, RUNX1, RUNX1T1, RUNX2, RXRA, S1PR3, SALL1, SAMD3, SAMD5, SATB2, SCFD1, SCG2, SCHIP1, SCN2A, SCN4B, SCP2, SEC24D, SEC61A1, SEL1L, SELENON, SEMA3C, SEMA5A, SEMA6D, SERPINE1, SERPINE2, SERPINF1, SERPINI1, SETX, SEZ6L2, SF3A1, SF3B3, SFXN3, SGCB, SGCD, SH3BGRL3, SH3PXD2B, SHISAL1, SIAE, SIRPA, SLC16A1, SLC16A2, SLC16A4, SLC16A7, SLC1A4, SLC1A5, SLC20A1, SLC22A23, SLC22A3, SLC22A4, SLC25A20, SLC25A43, SLC25A48, SLC25A6, SLC2A13, SLC30A8, SLC31A2, SLC35F6, SLC35G2, SLC35G6, SLC36A1, SLC36A4, SLC37A2, SLC38A6, SLC39A14, SLC41A1, SLC43A3, SLC6A15, SLC6A17, SLC7A1, SLC7A11, SLC7A8, SLC9A9, SLC9B2, SLIT2, SLIT3, SLITRK4, SLITRK5, SMARCA2, SMCR8, SMOC1, SNAI2, SNAP29, SNCAIP, SNED1, SNTB2, SNTG1, SNX1, SNX12, SNX30, SNX33, SNX9, SOAT1, SPARC, SPART, SPESP1, SPINK1, SPINK13, SPOCD1, SPOCK1, SPON2, SPPL2A, SPRED1, SPTLC1, SPTLC2, SQLE, SRMS, SRPX, SRPX2, SRRM3, SS18, SSC5D, SSH1, ST3GAL4, STEAP2, STEAP3, STIM1, STMN2, STON1, STT3A, STT3B, STXBP1, SUCNR1, SUGT1, SULF2, SVEP1, SYNE1, SYNJ2, SYNPO2, SYT4, SYT9, TAAR1, TACC1, TAFA3, TAGLN3, TANC2, TANGO6, TARS1, TAS2R9, TBC1D4, TBX15, TBX2, TBX3, TCEAL2, TCEAL6, TCEAL7, TCF12, TCF4, TCHHL1, TCN2, TCTA, TCTN1, TDRD12, TENM3, TFPI, TGFB1, TGFB1I1, TGFB3, TGFBI, THAP1, THBS2, THY1, TIGAR, TIMP1, TIMP2, TIMP3, TIPE3, TIRAP, TLN2, TMED10, TMEM132B, TMEM132D, TMEM158, TMEM181, TMEM200A, TMEM200B, TMEM215, TMEM220, TMEM230, TMEM26, TMEM268, TMEM35A, TMEM43, TMOD2, TMOD3, TMPPE, TMPRSS11E, TMT1A, TMTC1, TMX3, TMX4, TNFAIP6, TNFRSF19, TNFRSF21, TNFRSF6B, TNFSF4, TNR, TNXB, TPP1, TRAF3IP2, TRAF5, TRAM2, TRANK1, TRIM13, TRIM35, TRPA1, TRPS1, TSBP1, TSHZ3, TSPAN32, TSPAN5, TSSK1B, TTL, TTPAL, TULP4, TUT7, TWIST1, TWIST2, TYW3, UBE4A, UBQLN3, UBR1, UGDH, UGGT1, UNC13B, UNC5C, UNC5D, USP13, USP53, UST, UTP25, VASH1, VAT1, VAT1L, VCAM1, VCAN, VCL, VDR, VGLL3, VIM, VIT, VPS35L, VPS37A, VSTM2B, VSX1, WASF3, WASHC5, WDFY1, WDFY3, WDR41, WDR44, WIPF1, WIPI1, WNT5A, XPOT, YWHAB, ZBTB16, ZBTB43, ZBTB7C, ZC2HC1B, ZC3H12C, ZCCHC24, ZDHHC3, ZEB1, ZEB2, ZFYVE1, ZMAT3, ZNF106, ZNF177, ZNF189, ZNF233, ZNF385D, ZNF398, ZNF516, ZNF615, ZNF671, ZNF697, ZNF727, ZNRF3
Column: IJC-151-240-s001.xlsx-Table_S4-Unnamed_18
Caption: the original patient's ascites and compared to the profile of early and late‐passage cells (**Table S1**)  Appendix S2: Supplementary Tables  Click here for additional data file

Paper: PMC9310611 (part 1 of 2)
